Gene lists read by software from the paper's tables and supplementary files (Rummagene). Names were converted to human gene symbols, whatever the organism studied; row order is not kept.

Genes (1260): ZCCHC24, PLA2G12B, H2AZ1, ZNF622, PALB2, LRRC28, CA12, BKGD, CCDC157, USP35, ATP7B, TMPRSS13, ANXA4, TNFRSF11A, TULP1, ACTC1, TPH1, TPD52L1, VPS18, MYH1, BBOX1, AADAT, PLXDC2, TRAIP, CCDC80, TACC3, LTA4H, TESC, FANCE, MEI1, SLC12A3, EZR, MCMDC2, EFHC2, BRD8, DGLUCY, CRTC1, TMPRSS12, HOXD8, S100B, KIF18A, HAUS3, EIF2B5, SARDH, POGLUT2, SCNN1A, PACSIN2, CRYL1, AMH, SARNP, RSPH1, JMY, SMARCAL1, FIGNL1, DBX2, ESPL1, SHISA9, AREG, CPED1, HMGCLL1, TMC3, MAEL, FAM3D, WIPF2, FAM222A, ZC3H18, ZCCHC2, NT5C3A, SLCO4A1, NUGGC, TUB, EIF2AK2, SIRT2, DAP3, IRAG1, TDP1, HELB, ADGRL4, FAM110B, GPR37, KCNMB1, PUS1, MB21D2, PBK, FBXO43, DLGAP4, CLYBL, FBXO7, RFX5, ARL9, MIER2, SFXN1, RGSL1, GFI1, ZNF692, DPF2, UTP6, EDEM1, METTL9, USP2, DMC1, WIF1, FBXO16, CDHR2, BAG3, UBOX5, SLC52A3, CAPZA3, GADD45A, SDCBP, HVCN1, DHRS3, PLD5, NUP214, TSPAN1, SLC6A12, GPS1, ANGPTL5, MEP1A, BCAR3, RAB19, AFG1L, AGR2, DPT, ATF7IP, FSD1, TLR3, ETS2, SFMBT1, CCDC88A, TRAPPC11, FRMPD3, POLDIP3, TEX11, SKA2, SCUBE2, GDF2, LY86, DGKI, ADAMTS5, SULT6B1, WDR76, HBZ, JPT1, PARD6A, TCEA2, DPYSL3, TSPAN12, SNRPA1, LBH, NIPAL4, MAST2, SEC62, ESCO2, PHF13, STYK1, STOX2, PRDM16, TMEM50A, KIF18B, ST14, SLC2A12, ENSA, ZNF618, WFDC2, ZNRF1, PLPP1, PHYHIPL, ARHGEF28, CPNE4, ACAP3, SLC3A1, FGFR1, KREMEN1, EXO1, VDR, BDNF, BEST1, ADA, KIZ, RSU1, SEPTIN4, PPEF1, ANXA5, CS, HINFP, TMEM250, DNA2, SRPX, CENPU, CLASP1, EAF2, C8A, BNC1, GPAT4, ETNK2, MRPL50, CERK, DUSP28, PITX2, GRID1, HMOX2, GULP1, KL, PRRC2B, NFKBIA, PKD2L2, SCD5, TENT5D, DNAH5, CEP55, SEPTIN11, NCAPG2, UBE2E3, ASNS, TMEM63C, KCNJ16, CSK, CUBN, MYH11, ACAA2, SLC35F2, KLF6, USH1C, SLC16A1, ANKFN1, CHEK1, SLC6A14, OVCH2, SERPING1, C6orf163, COPS7B, C1orf116, NHERF1, RAD51, MAPRE3, EBAG9, NMNAT3, STMN4, TXNDC16, VEPH1, MSS51, KCTD20, CREBL2, LPAR2, KPNA2, RAE1, POLE, TYRO3, BSG, ITGB1, SLC25A29, STOML3, VAC14, QPCT, KCNU1, UHRF1, S100A6, CENPI, VEGFD, PLP1, FAT3, CNTN1, OIT3, EFR3B, POPDC3, KMO, NATD1, ALDOB, AKR1A1, CSRP1, ANAPC7, SKA3, NPS, TNFSF13B, WDR27, ATP10D, CRLS1, HEATR6, FANCA, BLNK, THOC7, FSTL4, HGFAC, RAPGEF5, CIMIP1, MTFR2, SLC4A8, TPPP2, MATN3, SPATA46, GALNT18, LARP1B, AFF1, DPYS, SORCS2, LAMTOR5, HACD3, NDRG3, XRRA1, PARVA, TSPAN2, EFTUD2, CELSR1, SLC1A1, NUSAP1, VRTN, SPRY2, LAD1, C10orf90, MCOLN2, POLG2, SLC7A13, CHST9, CCNA1, SPMIP3, DPP4, DTNB, ANAPC5, STAB2, TUBA8, SELENOT, PAX2, AGBL1, STARD5, RACGAP1, M1AP, KDM5B, TINAG, NCAPD2, BRD3, FTCD, CDC42EP3, ADCY7, WDR37, CBLN4, ICE2, SENP1, ABCA12, PALMD, ASXL3, GPR75, SLC39A8, MMP17, MAP7, KLHL10, HSPB8, TEKT2, STUB1, FANCI, CENPL, ADAMTS3, F5, ASB13, MCM10, FBXO47, CLNS1A, HOXA5, NEDD9, GRIP2, MYCT1, TTBK2, GLB1L, PELI2, CDC42BPB, GYG1, YWHAQ, RET, ST8SIA6, CBX7, RNF2, LRRC32, SLC35A1, MIS18A, KCTD3, GCNT7, TBC1D20, WASF1, TSSK3, NOXRED1, GLI3, SH2D4A, GCNT1, PLBD1, MTOR, LDHB, RSPH3, PDCL2, POSTN, OSTN, CEP85, NEFL, NR5A1, CEP57, RAB27A, MTDH, ANXA7, ASB5, DNAH8, TOMM34, PCBD1, NME8, ECI2, TNFRSF19, ALPK1, HPGDS, CDO1, PDE12, GJB2, BSPRY, ARHGEF16, VIM, USP4, NOS1AP, NUP205, SYNC, CEP70, FAM181A, SYCP1, CPEB3, CAT, UTP4, BDH2, FZD3, CHMP4C, CDKN3, CFAP70, AIFM3, PDK4, SYNPO2, OPRM1, FAT1, MTBP, SUV39H1, RAD54L2, SNRNP40, TRIM37, CTSZ, MKNK1, PHYH, REM1, IRF6, PM20D2, LRRC20, NMRK2, SRI, ENPP2, SLC7A11, LVRN, RASSF9, ASZ1, MAGI1, OSBPL10, MBOAT2, SLX4IP, AIFM1, IGF2, MMRN2, GLT8D1, VSX1, MID2, CPAMD8, HYLS1, C1S, BTBD17, CTNNB1, TSPAN8, ATP2C2, ATIC, GABRA5, PLXDC1, MYB, DRAM1, ATP6V1B2, MEIG1, NDP, LRRC38, CORO1C, LRP2, MYLK2, GEM, PID1, NELL2, PPP2R3A, TIPARP, SPON1, FAM81B, RAB11FIP2, KIF2B, BUB1B, TDRKH, MMP2, CYP4V2, FBP1, HYCC2, MICAL2, STIL, ANXA2, AGFG1, RHOV, EVL, C14orf39, SHCBP1, CRYZL1, SNCAIP, CCNO, FGFBP1, ZC2HC1B, PPP1R7, KCTD19, WDR1, ATXN7, FAM20A, ALKAL2, CORIN, COL19A1, NARS2, NSDHL, ARHGAP22, SQLE, SESN1, VSNL1, THBS1, SH3BGRL, GADL1, ADGRD1, DPP8, HOPX, CAMK1D, USP47, TSKU, MDH1B, ADAM9, LRMDA, TANGO6, EEF1A2, ANXA1, MAMDC2, MYC, TBX21, FHL1, DYNLT2, PFKFB3, IQGAP2, AHSG, ABCA5, RBM38, EIF1B, CRLF3, CKAP2, R3HCC1, FIGN, MCTP2, C2orf42, PPP1R42, PYROXD2, AQP3, TMEM119, EFHB, SPECC1, MCM5, TPRG1L, BLM, BEAN1, MEIOC, CFAP107, PRR11, BTBD10, CLEC19A, KLHL11, CMTM7, SMTNL2, MPI, ELMO2, CPEB2, RXFP1, ANAPC4, CYP8B1, ZGRF1, FNDC11, P2RX1, SALL1, SPTBN1, RBM34, AGXT2, SPMIP4, GPATCH3, TRIM24, DNM1, ARF5, LEF1, CDH20, SEMA5B, PLTP, TACR2, LRRFIP2, AMFR, RAD21L1, SOD3, WEE1, SLC26A4, UBR4, PHKG1, SLC44A3, CDC20, HOMER3, MGP, RIPK1, AQP4, SERPINE2, DUT, ASS1, CAV3, QSOX2, ITM2C, PTPRA, CDC23, MYOT, F2, MCM9, SGCG, PNLDC1, DNAJC10, RADIL, MCM3, GNE, CHRNA1, LAPTM5, ALDH1L2, ADCY5, TNKS, DYRK3, H4C15, SH2D1A, PLOD2, GABARAPL1, MT4, P4HB, CEP170B, SLC19A2, UBE2M, CLSPN, CISH, MRPL55, PDCD4, PRKD1, EXOSC10, AURKA, SPSB1, UBAC2, PGGHG, ACSBG2, GLOD5, TOP2A, LRP2BP, EPCAM, DOHH, CD200, SUPT3H, VILL, NDFIP1, RALY, PPIL1, CLGN, PLK1, CDH5, DSTYK, MND1, ATAD2, VPS8, NUDCD3, TGIF1, DHX35, CA14, SERINC2, ABHD18, REEP6, COL20A1, STRA8, NINJ1, GABRA4, WDHD1, PKDCC, PDLIM3, GLRX5, SLC22A7, ACVR1, ISG20L2, HEXB, PRKAG3, TEX10, NDC1, CCN1, NUP188, SAAL1, SUPT5H, BCAS1, ERBIN, TMEM9, COPS4, GMCL1, COMTD1, LPIN2, FBXO39, PYGO1, GCNT2, PPL, ARG2, PITPNM2, H4C14, KDR, PHYHD1, LRP11, ALK, VAPB, FAM135B, ARL14EP, BUB1, ANK1, SEC14L1, HCK, H3C14, PIGR, GPATCH2, SLC4A4, NME5, TMEM51, DCP1B, CENPM, TC2N, CAND1, CLPTM1L, ATP1A1, TEKT3, TARS2, HNF4G, ISM1, KLHL12, MCM2, CCT3, ARHGDIA, SLC12A1, SEC22A, MCU, SAXO2, SLX4, PHLDB2, EPSTI1, OAT, RBP2, SGMS1, NEK2, HNF4A, PKNOX2, MYCN, TEKT5, NECAB1, SAP130, NFASC, ELAVL4, THOC3, PUF60, ETNPPL, HOXB3, DHRS7, XKR8, PRDX1, RGS2, SLBP, NCOA5, MTREX, SERTM1, TESMIN, ATP6V0A4, AK3, ZBED1, CPN1, ABCF2, MELTF, IGSF9, CCDC63, RDH10, MEI4, MAN1A1, VCPIP1, ROS1, MAP1LC3A, LGMN, SEMA6B, NLGN3, PTPA, LRRC74A, LARS1, CCDC92, ORC4, MCRS1, COPS3, SLCO2A1, ID1, ANKRD44, RAD52, FAM114A1, CLK3, POLD2, CKB, FDFT1, PSTK, DBNDD1, FNDC1, NAT10, RIF1, TNPO3, BMP7, ACKR2, HSF5, USP5, TM9SF2, PECAM1, POF1B, RBX1, ASB9, ELMOD1, M6PR, LGALS3, POLN, COL13A1, COL6A3, RNF17, CEP44, SLIT2, ZNF384, HTR2A, RIMS4, CUEDC2, RTN4RL2, ACKR3, NRIP3, HGS, SPACA9, E2F1, CEP85L, FZD7, RRM1, AGBL3, DEPDC1, CYB5A, IL19, CTPS1, PLCZ1, TSPAN9, NR4A3, LDLRAD1, TMEM213, PCGF5, DONSON, BRSK2, EGR1, ARPC5, DCUN1D5, TDRD9, ANKRD2, STEAP2, PCSK4, ANGEL1, CFI, G2E3, PDCD11, LARGE1, LMO2, SNRNP27, SLC25A44, DUSP23, TYMS, ACAT2, CROT, CCNE2, ROBO1, FUT8, PARP12, ARHGAP17, TBX18, PDIA4, PDE7A, TRPC5, CFAP77, PRPSAP2, NDUFB3, TES, GNPAT, SORBS1, HADH, SLC26A6, PFKM, STK31, ATP8A2, GSN, FRK, LYPLAL1, DCDC2B, TPMT, GRID2IP, CCN2, CDHR4, AK5, SAXO1, NPRL3, ACSL5, CALD1, PDXP, RGN, DNAAF5, TOP3B, SIAH2, TFB2M, MASTL, CYP7B1, SHLD1, ABCD4, CNN3, DYM, MRS2, CPSF3, SPCS3, ALDH8A1, ADCY9, UEVLD, LRR1, CARMIL1, TP63, CSNK1G1, KIF24, SEPTIN7, EXD3, PTDSS1, ZNF536, ALDH18A1, F3, MYRIP, AQP9, FAM20C, ITM2B, ANO5, CITED4, ITGA8, CAMKK1, SLCO1A2, DRD2, TSPO, UFL1, TMEM123, PSMA4, ARID3A, CRYAB, TMEM26, CDH23, PRDM4, TPPP, CAPRIN2, HHIPL2, ARL6IP5, PTPRK, CIMAP2, FBXO32, COL12A1, CFTR, SPOCK1, SHISA2, CLDN11, SLC12A4, ATP6V1H, DYNLRB1, HMCN1, LRTM1, COL14A1, GATA3, CRTAP, ESD, NDST3, FIBIN, PTER, SLC9A9, DSN1, RBP1, ZFAND5, FKBP5, GPAT2, RFX3, PACS2, MAPK1, NRP1, ENO4, FAS, NUP160, DGKE, PPP1R12A, MGST2, ANTXR2, SLC26A7, ELAPOR1, DIPK1C, ALDH1A1, GCNT4, UBN2, GTSF1, SULF2, CYP17A1, GPR149, PINK1, BCHE, ASPM, ASPA, EXOC3L4, PRKAB2, LGR6, DMRTB1, FARSB, TSTD2, NQO2, RNF168, SCUBE3, LMO7, CDCP1, NEIL2, NR3C2, G6PC2, EXD1, PPP2R2C, GLA, DCN, TWF1, TNC, GDF10, WDR24, DND1, DLL1, SLC25A37, OSGIN1, PDZK1IP1, RERGL, HORMAD1, PROC, DRC3, DEPTOR, CLU, SIX6, PRPF3, SPATA2L, UXS1, ACSM3, CCPG1, PRKAR2A, SGO1, ACSL3, RBM46, ISCA2, LRRC42, DIS3L2, RHOBTB2, IFTAP, TBC1D16, PLAC8, FASTKD1, CLTRN, SLC6A18, ABTB2, CHAF1B, SOX5, CELF5, WDR35, HSDL1, NPHP4, RAB33B, DHX30, SUSD3, OSGIN2, OSBP, SNTB1, TBC1D30, GIPC2, RBPJ, HBEGF, CGNL1, AMN1, USP25, FANCD2, ABAT, CACNA1S, SLC23A1, ARHGAP24, G6PC3, SLC35H1, CDC25A, AKAP13, NR1D2, OLFML1, GPR146, STMN1, MEX3D, LURAP1L, GABRA3, TEX30, HPS6, CDHR3, NR0B2, ABTB3, STK39, KLHDC8A, CNKSR1, CDC14B, COL9A3, TMEM53, INHA, DKK3, ZNF451, KAT7, LAMC2, FOXM1, SLC2A10, MAEA, HNF1B, LUM, DHX36, PTPRT, STRIP2, KDM1A, EPHA1, RASGEF1B, ENTPD4, DTL, NOXO1, TSPAN13, TNFAIP6, USP20, FABP7, RASAL2, STK35, NDRG1, CD99, IL1RAP, ADAMTS7, DCBLD1, MET, BRAT1, SLC25A33, CTDSPL2, BCORL1, CH25H, RPSA, RND2, HK3, HSP90AB1, MCF2L2, ATF4, PLA1A, KCNT2, SCYL3, RECQL5, ST8SIA2, ELL2, KATNAL2, FGB, NUP58, LARP4, CPQ, ARID3B, PCID2, LSM8, OTULINL, GMPR, SOSTDC1, CDK3, PPP1R1B, ACAT1, PI16, TMEM184A, ACACB, NHERF2, NPL, SMC1B, MARCHF6, AARS1, UBE2O, GATA4, CIAO3, FGFRL1, SF3B4, CHMP7, ST6GALNAC5, SDR42E2, GPD2, CIP2A, C21orf58, MAOA, ODF2, ABHD17A, CREB3L3, CCDC148, SLC60A1, UNC79, NTM, KCNAB2, INTS1, ZC3H3, KCNE3, IVNS1ABP, KIF13B, ACTL9, CHTF8, PTH1R, MYLK, ATP13A5, RBPMS, TRIB2, ASAH1, CASC3, CCNA2, HMGN1, CD38, LRG1, DHCR7, CMTM8, MATCAP1, UBE2C, TBX22, COPA, METRNL, NUP54, KLF2, ORMDL2, SIGIRR, P2RX2, SOX30, MCM4, TPX2, BRAP, ACER3, ANKS4B, UNG, LRPAP1, EPHA3, HMOX1, ST6GALNAC1, DTX2, NET1, APP, DCAKD, FKBP6, ACRBP, PKD2, ACSM5, COQ8A, IGSF21, SLITRK5, ABCG1, NECAB2, MANBA, APBB1IP, DUSP6, PASK, RNF139
Column: mmc2.xlsx-doIPA_NjJd_Cuffdiff_01_2methods-Unnamed_1
Caption: Supplementary Table S2

Genes (243): RFX2, CDK3, HYDIN, PITX2, EFHC2, CLTRN, AQP9, KL, MELTF, CFAP70, TTC29, TEX11, GPAT3, DNAI3, PGRMC1, ERICH6, CDHR3, ITM2C, PANX2, NPTX2, SLC16A1, VGLL1, NDC80, ZMYND10, RSPH3, TEKT2, CABCOCO1, FOXJ1, CA10, RDH10, NRG4, ALDOB, TMEM119, TSNAXIP1, CERKL, MYB, SLC60A1, DNAAF6, XRRA1, RP2, LRRC31, CPN1, SLC16A12, PCSK4, CCDC83, ANKRD42, EXOC3L4, CDHR2, HEXB, CLRN3, GRB14, ITGA6, MLF1, FBP1, EFCAB11, DNAI1, CDHR4, SLC16A4, CFAP58, ASB9, APOA4, MLANA, ISM1, FAM13C, DNAH7, CFAP210, STKLD1, ASIP, FGF13, ANKEF1, PDZK1IP1, HOGA1, IQUB, CTH, PDZK1, KHDRBS3, SLC34A2, RSPH9, CFAP65, ACSBG2, CORO1C, LRRTM3, F5, RNF182, SAXO2, CRYBB2, UBXN11, KCNE3, USP13, CEP57L1, SLC3A1, PLK4, GRHPR, CDH20, CREB3L3, MIOX, CLGN, EPB41L5, RIBC2, STOML3, DAW1, GPT2, DRC3, C21orf58, DRC11, CCNO, HADH, FBXO15, ENKUR, TTC12, PPP1R17, IFT56, ASS1, HPGDS, DENND5B, ATP13A5, PHYHD1, ODAD2, PIGR, CFAP99, DRC7, MIPEP, DEUP1, KIZ, LBH, CYB561, PCTP, CDT1, SPATA7, B3GNT4, MYO7A, DNAAF11, SARDH, LGMN, AHI1, PIP5K1B, SUSD3, LRRC8D, ALPL, R3HDML, CFAP45, AK8, CFAP221, SQLE, SLC7A11, LRRC43, NDNF, SHISA2, TSKU, RPGR, ENPP4, PPIL6, CAT, DLEC1, TSGA10, ASPG, ST3GAL5, FHAD1, CCDC169, F3, CFAP52, COQ2, MORN2, ALDH1A1, MAK, SORL1, GRIA4, RNF157, DNAAF4, DNAL4, BAIAP2L1, AK9, TEKT3, GLOD5, CCDC148, CMTM7, COXFA4L3, CYP11A1, SLC15A1, KMO, PYROXD2, CCDC60, REEP6, FA2H, NDRG1, STMN1, PLA2G12B, AZIN1, ABCD4, TMEM213, CFI, C22orf23, P2RX2, AHCY, LRRC34, DZANK1, CFAP57, FAM81B, TTC6, CRYAB, PSAT1, PLAC8, GFRA3, AQP4, ROPN1L, CFAP300, CFAP263, PCK1, WDR17, GRM7, ALDH8A1, CLTA, SLC22A7, CFAP69, VEPH1, TIAM1, LRP2, GFRAL, DNAH5, DNAJB13, DYNLT1, TOGARAM2, APOA5, MLKL, LRRC8B, SPACA9, ACSM5, VRTN, KRT19, CCDC40, CYP27A1, DPYS, MDH1B, AK7, DCDC2B, HNF4A, CFAP100, SPAG6, LDLRAD1, TMEM268, CMTM8, EFCAB5, MORN3
Column: mmc4.xlsx-doIPA_NjNs_Cuffdiff_01_2methods-Unnamed_1
Caption: Supplementary Table S4

Genes (1633): ATP6V0E1, CPAMD8, TSPAN12, GCNT1, GPATCH3, WASF1, GULP1, AIFM1, TUBE1, SESN1, SLBP, SPOCK1, ALDH1L2, NHERF2, GFRA3, DNAAF5, CEP19, CFAP65, TUFT1, SULT6B1, CTPS2, CCDC40, SUPT5H, POLA1, E2F8, PPP1R1B, MASTL, RNF20, EFR3B, STK36, RBPMS, CFTR, CSNK2A2, B4GALNT3, DNAAF6, HMGN1, ATP1A1, TRIB2, ACKR3, UFL1, TINAGL1, TDRD1, TOP3B, PRKG1, PITPNB, CDH23, RACGAP1, TMEM248, NET1, KLHL21, H2AZ1, PDK4, VSNL1, GALNT18, DUSP5, POSTN, SDK1, RRM1, TEKT3, NUP214, KIF20A, SNTB1, TSN, NSA2, SLC2A10, SEMA5B, NTNG1, CACNG2, REEP6, DCUN1D5, ZMYND12, ANAPC7, XPO7, CRTC1, CNN3, ESPL1, KLHL12, JHY, E2F1, WDFY2, FRK, CCDC85C, TBC1D12, WDR37, ASB4, AK9, ZC2HC1C, MIER2, ABTB3, ATP6V1C2, CUEDC2, FAM221A, SYT16, GTF2H3, CKMT2, OLFML2B, BCL6, CCDC69, NUP43, DACH2, SPAG6, DHX38, WDR24, ACRBP, ZNRF1, LMOD2, TRIM8, FAM110B, WDR1, PGR, IGF2, SH3BGRL, CARD19, MMP2, CALR3, PGGHG, CHMP2A, TBCEL, SYT6, SGO1, UCHL1, AIG1, TIPE3, TPD52L1, ZNF618, PCYOX1, LMBRD1, TMEM33, SEPTIN12, DSTYK, LLGL2, ZDHHC1, HNMT, NATD1, ETS2, PLCZ1, NUGGC, LRRC46, ACAA2, PELI2, ARL6IP5, KCND3, NHP2, ANXA7, MCUB, RBM46, SLC26A8, DACT1, USH1C, SYNPO2, MND1, HSPB8, CCDC169, LRRC8D, WDR90, STRA8, QSOX2, SYNC, LRRC43, TACC1, APMAP, GATA3, TMEM250, PALMD, GPRC5B, TUB, TRAIP, DRC7, BTG1, PPM1K, TMEM39B, CCNO, TFAP4, RSPH9, DNAI1, ITPKB, BRINP1, POLN, TMEM9, DIS3L2, BCAS1, IL1RAPL2, CPB1, NCOA5, VEGFD, PSAT1, EYA2, CFAP61, KCNT1, DYNLT3, TYK2, POLE, ODF2L, LAPTM4B, COL12A1, MICAL1, BUB1, AIMP1, ANGEL1, HS6ST2, IFT172, CLDN1, SNCAIP, MGME1, SPSB1, GMPS, IKZF4, TARS2, ZCCHC24, GPAT2, CEP85, UBXN11, MYEF2, CLN6, RPS10-NUDT3, CA10, ANXA4, BUB1B, NEK2, MEI1, RNF139, ITPRID2, SETD1B, KCTD19, UNG, KREMEN1, CDC42EP3, KATNAL1, ACSL3, UBAC2, PSMA6, CFAP70, SCYL3, SGCE, EPCAM, CHMP4C, IRF2, TOMM34, SDCBP, MACROH2A2, SPRY2, GLT8D1, AHCYL2, ATP6V0C, RAPGEF5, EMC2, ANO9, GPR146, GMCL1, MGP, DONSON, ARMH3, PPM1H, EPN2, TAPT1, SLC25A20, MEP1A, PPEF1, PIK3C2B, KLHDC8A, STX7, VRK1, SLC46A1, CHL1, TNFRSF11A, ATP6V1G1, SFR1, NUP188, RECQL5, GKAP1, GNE, ODAD4, PYGL, BMP7, FHAD1, ACER3, BRINP2, TMPRSS9, GMPR, TRIM35, EFTUD2, RPS6KA3, SPTBN1, GRM7, MBNL1, VGLL1, ANXA11, DGKG, PARP6, POLR1B, CSRNP3, CFAP57, FAM193B, NEIL2, CELF5, ENPP4, PLEKHA6, TSPAN13, SPMIP3, ODAD2, FUT8, SORCS2, PCBD1, RASL11A, ADA, KLHL10, SEC16B, SEPTIN7, CCNA1, SEPTIN8, GAMT, HORMAD1, LARP1B, TNNC1, ACVRL1, IFT27, METRNL, TSNAXIP1, TBC1D30, AQP3, FBXO7, UBOX5, CNKSR1, POLR3E, MRPL51, SLC25A29, SDR42E2, PRDM4, DUSP16, GLA, RBX1, LRRC32, NCKAP1L, TWF1, MYH11, CRYGS, AZI2, DIXDC1, PLBD1, FEM1B, ITGB1, ATP6V0A4, PACS2, SLC15A2, MED8, C1orf116, PCNX1, FAM107A, UTP4, M1AP, PGRMC2, PHLPP2, ALPL, SLC6A12, STAB2, DEUP1, ARSJ, CIAO3, R3HDML, PHLDB2, SMC1B, SYCP1, KPNA2, ADAMTS5, ABTB2, CKB, KATNIP, SLMAP, ODF2, ST3GAL5, SOX5, BICC1, NUP58, ENDOD1, SPATA2L, FIGN, G6PC3, TUBGCP3, HACD3, MATCAP1, FASTKD2, CNBP, TM9SF2, PTPRT, DHX35, EGR1, TIFA, ELMOD1, MAMDC2, KHDRBS3, FUNDC1, MGMT, LMO7, CDT1, TBX21, PLK4, LSM8, PRKCQ, SLC60A1, MAST2, IQUB, THUMPD2, COPS7B, GPS1, PDE5A, UEVLD, SFMBT1, SLC38A8, LPXN, HELLS, TECTA, USP2, TMEM26, TNFAIP8, TTLL4, HOXD8, CTSZ, PRPF8, TPX2, ADCK2, KCNT2, FANCA, CYP7B1, IL1RAP, CENPL, NDC1, TSPO, LRRC74A, PASK, EIF1B, TEX10, CCT3, YWHAZ, ADGRG1, RALBP1, TMEM150C, PCSK4, CPNE4, VIM, RSU1, TIMM50, DBF4, STAB1, SMTNL2, DYNLT1, SLCO5A1, ANXA5, TMCC2, KCNJ16, DRAM1, CAV3, MORN3, SCIN, H4C14, NME8, FAM13C, RAE1, NPTX2, DOT1L, DPM1, DPP4, CUBN, CLSPN, FEN1, NR5A1, MTFR2, PTPN6, CDH13, PHC1, DVL3, DPYS, TMEM64, WWTR1, USP25, CRLS1, WT1, ISCA2, PRLR, STARD5, ARL9, CEP44, HSDL1, TEX30, CAP2, TERF1, PTPRK, GALNT7, PHKG1, USP47, PCNX4, SEC14L1, SLC4A8, CROT, ARID3A, EVL, RNF17, MYCT1, FN1, RPL4, OLFML1, AURKA, PITPNM2, SLC23A1, SHISA9, DACT2, NYAP2, FNDC1, SRPK1, NOXRED1, FSD1, NOS1AP, BRSK2, KIF2B, GPCPD1, NDUFB3, APC2, NUP160, GRID1, HMGCLL1, CSRP1, MAEA, AP2A2, BSG, STOX2, HSF5, CA12, TRMT5, F2, LRRC49, GPAT4, MSH6, SLC12A4, WNT7A, PKNOX2, SLC31A1, SLC20A1, CFAP100, SLC19A2, PIGT, NSDHL, CPXM2, CHCT1, LEF1, SLC12A9, H3C14, PGAP4, DNAH7, B3GAT2, TYMS, ANLN, ARG2, DNAAF1, CLINT1, LIN54, RHOA, SMAP1, CEP170B, PGAP6, GAP43, ROS1, MYO1D, OSGIN2, DKK3, MYOT, RAB11FIP2, DLEC1, MRPL40, NELL2, RPSA, CORO1C, KCNH6, HOXA5, NUP205, GCNT7, JAM3, CARMIL1, EXD1, ELOVL5, PDE7A, BTG4, WDPCP, CA14, ACVR1, TBX3, TMX3, LRIT2, SMIM5, OIT3, DCPS, INTS12, DBN1, PLP1, SCD5, ETNPPL, OPN3, DES, ZNF341, CYRIA, DGKI, ELAVL2, DYNLT2, CRTAP, ANKRD17, FABP7, CENPU, DNAAF11, P4HTM, SLC15A1, SLCO1A2, NCAPD2, GASK1B, WIPF2, TP73, WBP2NL, CABCOCO1, DNAJB13, WFDC2, TANGO6, CFAP58, PARVA, SCUBE3, CCNA2, LRRTM3, RASSF9, FGF8, NT5C3A, C14orf39, GRTP1, DAP3, CCDC60, PPIL1, B3GNT5, CISH, HSF2BP, DNAJC1, NAT10, SLC26A4, PAN2, MCM9, P4HB, AK7, EIF2B5, SAV1, GRIK4, ACSBG2, DTNB, DAGLA, HTR2A, DHX37, ST14, ST8SIA6, SRSF4, KIF24, SKA3, ROPN1L, DNAJC10, TES, DMC1, FANCE, PROC, NDRG3, BRD8, TEKT2, EPHA4, SEPTIN4, PLAC8, PRRC2B, LASP1, JPT1, CFAP263, CEP43, VOPP1, NFU1, PRKAB2, HOPX, TMPRSS13, LAMA3, ILK, CYTIP, SIAH2, GYG1, WDR17, TMEM119, PDZK1IP1, DGKE, COXFA4L3, CFAP107, LDHB, ATF4, ICE2, DPP8, MAPRE3, ANTXR2, ZEB1, BLM, GRIN2B, S100A10, RGS2, TTBK2, SERPINE2, FAM13A, GRID2IP, ZNF384, COL20A1, TMEM213, NUDCD3, MCMDC2, RPL13, TENT2, MAP3K9, AP5M1, CGNL1, SLITRK5, COQ2, LRPAP1, ERICH6, ARHGEF16, COL9A3, FBXO16, KIZ, KCNQ2, RFX3, CHERP, ARHGDIA, PCYT1B, LUM, ZFAND5, IGSF21, PATL2, C10orf90, PFKM, MRPL55, RASAL2, ANAPC2, PPP2R2C, HCK, ZBED1, MTBP, TCEA2, DHRS7, PPP3CA, PLA1A, EXOC6B, PTPDC1, ZMYND10, PFKP, TMEM52, GADL1, C7, RSPH3, LY86, COL19A1, POFUT3, MIS18A, DNAJB14, NTNG2, METAP1D, TPPP3, PLB1, VPS18, CENPI, HOXB3, PDCD6IP, RIMS4, THOC3, ADCY9, KDM5A, FNDC11, ENTPD6, NEDD9, CYP46A1, HPS6, PPP3CC, TMPRSS12, TENT5D, MTMR14, RBPMS2, POU2F1, RAD51C, ASXL3, C1orf146, CASC3, PUS1, CPEB2, IFT56, LARP4, ECEL1, SPINK2, COL14A1, SMARCAL1, NPRL3, ST6GALNAC5, ACACB, HS3ST1, ITM2C, PNLDC1, DYNLRB1, SLC2A11, TPRG1L, PARD6A, GRHPR, SNRPA1, GLRA2, EFCAB11, FAM181A, PDE12, IRAG1, ARHGAP24, SLC6A18, MT4, SPACA9, DNAI3, PLPP1, ATXN2, TUBGCP6, HELB, CPEB3, KRT19, TPH2, DCBLD1, NDUFA5, RANBP10, USP20, DYRK3, RPS6KA1, AHCY, DYM, NUP54, PTPRJ, BSPRY, SLC12A1, CFAP251, ENTPD4, CSNK1G1, SEC22A, SPINT1, C6orf163, NR1D2, DBNDD1, PLD5, MFAP5, ASB5, CD200, DLGAP4, CANX, AMN1, LRRFIP1, ZDHHC3, ZGRF1, WDR64, SOX30, UVRAG, SEPTIN9, IFFO1, PPL, ACSS2, BTD, ZSWIM8, THOC7, PDLIM3, DAW1, RASL11B, DYNC2I2, MCM4, CIP2A, DLGAP2, NFKBIA, NEK7, AFG1L, RNF212, CYP7A1, MDH1B, EIF2AK2, STMN1, KLF6, SIGIRR, RHPN2, FAT1, CDK1, RTN1, CDK12, XRRA1, SCRT2, SLC25A44, RERGL, MSMO1, CHEK1, ARHGAP28, TNFRSF19, MTDH, ATF7IP, KIF23, CPSF3, CA9, HS3ST4, AKAP13, SLC44A3, COX10, HDAC10, TGIF1, TMEM63C, CFAP300, KCNAB2, CAT, SELENOT, ORC4, SUPT3H, SAMD4A, THBS1, CPQ, MANBA, ATP2A2, TYRO3, CLCN5, DAAM1, SLC6A20, NRP1, ELOVL4, VAMP1, LRRFIP2, GABRA3, XKR8, SPCS3, CCDC80, UBE2M, TSSK3, OMA1, ZC3H3, PLPP2, EBAG9, KRTCAP3, LURAP1L, MET, VDR, RPGR, BACH2, ST6GALNAC6, ZNF512, DCAF10, PIAS2, APP, UTP6, PID1, DRC1, ARPC5, CIMIP1, PDCL3, FIGNL1, ACBD7, AIPL1, TLR3, PRR5L, RAD52, KLHL11, CILP, TMEM106C, ASB2, YBX3, HMOX2, TDP1, NPS, CCDC92, DRC3, CHTF8, GTSE1, TAGLN, TMEM120B, PALLD, MLLT3, SUV39H1, CLPTM1L, LGALS3, CACYBP, AZIN1, DBNDD2, RIPK1, VWCE, SPECC1, FBXO43, COL1A2, HRAS, DYNLRB2, DOK3, BDNF, ABHD17B, EHF, RAB14, CDH5, CENPM, PSTK, MYRIP, FAM20C, RAD9B, PPP2R3A, SALL1, FCHSD1, STRIP2, RFX2, DNAH8, PAK5, FADS6, CNP, DHX36, EDEM1, GTSF1, GRHL2, KCNN2, CRYZL1, KLHL25, IGSF9, SEC61A1, ARF5, ZFAND4, MGST2, FZD7, ANKRD13A, USH2A, CDCA7, SPRTN, EME1, TUBA8, AFF1, RGS9, MTG2, IPPK, ZBTB25, CDKN3, ADCY7, HYDIN, NOXO1, RS1, MAK, SIX6, ATP1B3, MAN1A1, PM20D2, GATA4, CFAP91, IFT140, TPPP2, CAPRIN2, BRD4, ASB13, SGMS1, SEC62, AGPAT4, BEAN1, SLC25A37, AIF1L, FKBP5, MTSS1, PRDX1, CEP104, AXIN2, FASTKD1, FBXO15, RHOV, PLEKHA2, CHST15, MEX3D, PTDSS1, WDR27, CSK, PKD2, WDR35, TEX11, TRIM42, ATP13A5, SENP1, SCD, ZBTB47, ARRDC1, PGRMC1, TEKT1, SORBS1, CRLF3, NUDT14, COMTD1, ORC1, JMY, CFAP45, SERINC2, DND1, ASNS, KAT7, KIFC3, COPS3, RASD1, TFB2M, UBA3, BRAP, ISG20L2, HBEGF, DHX30, DPT, ALPK1, SPON1, GEM, SPRY1, PLXDC2, CA7, CTBP1, FBP1, SLIT2, GRIN3B, MORN2, NCOA4, EYA3, BLNK, CPS1, DUSP23, UROS, CYP17A1, AQP9, EXD3, BDH1, SLC35F2, SGCG, MAEL, COX15, ANKIB1, DRC11, GINS1, CHAF1B, GIPC2, FANCD2, SLC2A9, PLPPR3, PECAM1, BDH2, BAG3, EPHA1, TMEM50A, HHIPL2, AMER1, PBK, KCTD10, PYGO1, RHPN1, GJB2, CAVIN1, RUNDC3B, PRDM14, DUSP15, STK35, YWHAQ, TMC3, DEPDC1, SRPRA, C22orf23, MARCHF11, POF1B, DNAH3, USP5, FIBIN, RNF2, ELL2, PRPF3, ALKAL2, MYLK, MAGI1, KIFAP3, ADAM9, SORD, DCN, TEKT5, GGNBP2, PLOD2, CDC14B, SEPTIN3, COL23A1, TXNDC16, EFNB2, GFI1, SLC25A33, TNC, OSBPL10, ESCO2, MID2, FAM76A, CPNE2, CEP41, STIL, IBA57, GPAT3, PRKACB, AMH, DNM3, CEP55, RALGPS1, VAC14, CIMAP2, PI16, ARMH1, PPM1G, TNKS, UBE2O, HNF1B, HOMER2, TESMIN, MCRS1, VILL, BRAT1, BRD3, OTULINL, PPP1R12A, CCDC13, ATIC, INHBB, KIF13B, LANCL1, NCAPH2, TESC, GFAP, CFAP69, ORMDL2, CBX7, NQO2, TDRKH, KDM5B, FARSB, B3GNT4, ADAP2, ACSF2, PDIA4, HMCN1, SPC25, HGFAC, SLC26A7, HYLS1, TNFRSF21, EEF1A2, NRSN1, TUBB2B, PRKCA, DSN1, CNRIP1, NRBP1, SLC39A8, EP400, LARGE1, PRPSAP2, SMPDL3B, SCCPDH, SPOP, RNF145, TPM2, PPIL6, SPATA46, BAIAP2, PDIA5, PDLIM7, GSN, SLC35A1, SLC17A5, CFL2, TPH1, AK8, SYPL1, COL6A3, NR4A3, RPL9, RBPJ, DRC5, LRRC72, ADD2, ITGA8, RPRD2, BCORL1, NCAPG2, SEPTIN11, MEIS2, EZR, USP13, NFASC, MATN3, CLYBL, CHIC2, ASPM, H4C15, UBN2, ROBO1, JADE1, MKNK1, TMEM184A, TDP2, TRAPPC11, ADCY5, SSPN, ADAMTS1, ANKEF1, FZR1, RFX5, CSTF1, CFDP1, CDK18, ANAPC5, STAU2, RNFT1, WNT16, CHD1L, MBD3, NUSAP1, POLDIP3, GABARAPL1, WDHD1, LMF1, HYCC2, UNC79, DGLUCY, ERBIN, CEP164, FDFT1, MLC1, CLU, SLC4A3, ITM2B, SH2B3, GRIK3, TBC1D20, USP35, MAML1, TBP, C8orf33, ECT2, SHCBP1, ACAP3, TMEM53, RFC4, ZC2HC1B, TRIM37, SPATA7, IFTAP, HK3, ANKRD60, ELAPOR1, ADAMTS3, ACAT2, CDC23, PAG1, VCL, AMFR, RNF126, RBM34, ATAD5, KCNIP1, TTC12, NIPAL4, MB21D2, AGR2, MAPK6, HSF4, PIANP, BCAR3, FABP4, LAMC2, MCF2, UPP2, SBNO2, TEX14, MMRN2, CDC20, CCDC148, C7orf57, ZCCHC2, FIP1L1, BPGM, TRAP1, TOP2A, MIPEP, PITPNM1, SRL, A1CF, CA8, RASGRF1, CCDC157, TMEM132D, TUSC3, MME, ENPP2, RGL1, BACE2, RGS4, LPIN2, ESRP2, LAD1, PRDX4, BOC, ITGB4, DTX2, MYBL2, HINFP, ATP6V1H, WLS, KCNMB1, AGL, MAP1LC3A, HSP90AB1, ZNF692, SFXN5, EFHC2, MMS22L, EFCAB5, NLGN3, CORIN, NME5, ADAM10, NDFIP1, VAPB, NEGR1, PPP1R7, POGZ, PLEKHG3, LRRC4C, DTNA, CCPG1, INTS1, SLX4, UBE3D, ANXA1, LRR1, INPP5A, CFAP221, CCDC83, LCT, UBE2R2, MRS2, CREBL2, TMEM51, SERPINH1, NRIP3, PACSIN2, AGBL3, LMO2, ATP6V1B2, COL4A1, RTTN, SUCLA2, ANKRD16, MBNL2, DPF2, RAB11FIP1, MAPK1, GREM2, LVRN, LRP2BP, STRADB, NFRKB, MICAL2, NMNAT3, EVC, PRR11, PPP1R42, COPS4, CEP70, KIF15, TSGA10, ADGRG3, UBE2V1, DMAP1, SYBU, PALB2, ABHD2, GPD2, RNF32, B4GALNT4, TNPO3, SLC2A12, SNRNP27, PTPRA, KIF18B, R3HCC1, ARHGAP17, BAMBI, CCDC88A, MYO7A, FAM222A, PUF60, NMRK2, CCDC73, HAUS3, ASAP1, RAD51, IPO9, NDRG1, GLB1L, HOMER3, SLCO2A1, ACKR2, MCM2, PSMA4, PINK1, FOXM1, ABHD12, TMEM255A, MYH9, ALK, RXFP1, CDK3, PKD2L2, VMP1, RALY, CDK5RAP1, CAMKK1, NR0B2, PGF, CD99, UHRF1, CSNK1G2, FAM3D, DPYSL3, TWSG1, NPHP4, MYRF, REXO1, PMEL, MTRR, RAB18, STK31, FZD3, ZFHX3, G2E3, TMEM123, SLC7A5, STAR, DDX41, RAD54L2, SRPX, NDC80, RNF168, TBC1D16, DCDC2, SLC34A2, MYC, ABCF2, TPMT, CTNNB1, SAAL1, WEE1, ELAVL4, KCTD3, TBCCD1, PUS3, POGLUT2, GLRX5, PAX2, OCRL, CRACR2B, CLDN11, KCNQ1, NHERF1, CKAP2, SPDYA, MEGF6, AR, DUSP6, PDIA6, ANXA2, ZNF385D, BABAM2, CTDSPL2, ADAMTS7, SLX4IP, SIDT2, RBP1, SNRNP40, CALD1, CDH11, DUSP1, TRIM24, C6orf62, ZNF609, PAK4, STKLD1, PLTP, ARMC3, WDR76, MAP7, DNM1, TC2N, SLC45A4, TENT5B, PTPN13, PIK3AP1, MTMR10, CNTN1, WASL, SLC4A4, CNGA3, MCM5, RPUSD4, TCTN2, ANO5, CFAP52, DPCD, OSTN, ZNF451, SKA2, NHSL1, ANKRD44, WDR59, SH2D4A, PHF13, S100A6, POMT2, FGFBP1, CYP8B1, WDR82, ATXN7, DEPTOR, TXLNB, PSPH, SCOC, ARL14EP, CYB561, NEURL1, BCHE, CPNE7, PDXP, ENO4, POLD2, KIF9, RBP2, CDC25A, RIBC2, CLASP1, UBR4, ADAMTS15, ABCA12, TRIO, TACR2, ZNF536, KATNAL2
Column: mmc3.xlsx-doIPA_NsJd_Cuffdiff_01_2methods-Unnamed_1
Caption: Supplementary Table S3

Genes (12): GAPDH, PRKAR2A, DNAH8, EVL, TUBA8, RIPK1, DMC1, CAT, PLA2G12B, NEK2, UHRF1, ACR
Column: mmc1.docx-0-Gene
Caption: Supplementary Material

Genes (17): HORMAD1, ASZ1, SLC26A8, MEIOC, DMC1, FKBP6, MAEL, ASPM, SYCP1, TDRD9, NDC1, STRA8, RAD21L1, M1AP, MEI1, MEI4, RAD51C
Column: mmc1.docx-1-mitosis
Caption: Supplementary Material

Genes (12): MEIOC, DMC1, SYCP1, MEI1, NDC1, M1AP, HORMAD1, MEI4, TDRD9, MAEL, RAD51C, RAD21L1
Column: mmc1.docx-1-meiosis
Caption: Supplementary Material

Paper: PMC7647744
